Paper: PMC12555854
Gene lists read by software from the paper's tables and supplementary files (Rummagene). Names were converted to human gene symbols, whatever the organism studied; row order is not kept.

Column: Supplementary_Data4.xlsx-Sheet1-Unnamed_8
Genes (112): VAMP5, SLC51B, PRSS27, DXO, SELP, NACC1, WFDC1, COL5A1, MTSS2, THAP12, KIRREL2, CBS, C1QTNF9, MPRIP, SERPINB5, CHP1, ELOA, SLITRK2, CXCL3, MMP15, C6orf58, SERPINB9, DTX2, KIR2DL2, AOC3, GABRA4, PXN, GKN1, CILP, LILRB4, GPC1, DKK3, FST, SMTN, SOD3, TPMT, ITPR1, EFNB2, SATB1, NFASC, LRRC59, GZMH, CSTB, ARNT, NFX1, EDA2R, MEGF10, C5, DNM3, ITGA2, GGT1, MYL4, VASN, S100A12, IL3, SAP18, ERBB4, CDC123, SLIT2, LY6D, NAA10, ARG2, TRIM25, PLAT, HADH, PER3, ECHDC3, RRM2, TXNL1, PSAPL1, BOLA2, BAMBI, NCS1, CD8A, ATP6V1G2, ADGRD1, AMIGO2, BOLA2B, TNXB, ZNF830, GLYR1, SNAPIN, ABCA2, BLMH, NPHS1, PTPN1, CFB, NINJ1, PKN3, SPINK5, CDON, GAS2, ATRAID, NOP56, NCR3LG1, NRP2, CXCL8, TNIP1, DDI2, CD2AP, CCN3, CAPS, PRC1, DNMBP, CA2, CCL25, IL6, CNDP1, PLCB1, PDZD2, RIPK4, KDM3A
